Source: Rummagene, which extracts columns of genes from supplementary tables. Genes are given as human symbols even where the study used another organism, and not in the table's order.

Genes (7): ADAM8, CD36, CD63, CD9, CLEC1B, CLEC7A, PTPRC
Column: 42003_2025_Article_8387.nxml-Table_3-Antigen

Paper: PMC12185701
